Source: Rummagene, which extracts columns of genes from supplementary tables. Genes are given as human symbols even where the study used another organism, and not in the table's order.

Genes (19): FIBCD1 MUC17 SALL4 FBXW8 TRAF5 DHRS2 RXRA CCR5 SRSF5 HERPUD1 FBXL7 TRIL GSTM4 HGS UQCRC1 KIF3C KDM5D CTSW PDK2
Column: ppat.1006585.s009.doc-0-Gene_Symbol
Caption: RNAi mini-library screening to assess the functional integration of these factors in TLR7 signaling (**S2 Table**)  List of genes information in RNAi screening used in this study.UQCRC1, ubiquinol-cytochrome C reductase core protein I; CTSW, cathepsin W; TRAF5, tumor necrosis factor receptor-associated factor 5; HERPUD1, homocysteine-inducible, endoplasmic reticulum stress-inducible, ubiquitin-like domain member 1; FBXL7, F-box and leucine-rich repeat protein 7; RXRA, retinoid X receptor-alpha; FIBCD1, fibrinogen C domain containing 1; SALL4, Sal-like protein 4; KIF3C; kinesin family protein 3C; KDM5D, lysine (K)-specific demethylase 5D; FBXW8, F-box/WD repeat-containing protein 8; MUC17, myotubularin related protein; CCR5, chemokine (C-C motif) receptor 5; PDK2, pyruvate dehydrogenase kinase isoform 2; GSTM4, glutathione S-transferase Mu 4; DHRS2, dehydrogenase/reductase member 2; SRSF5, serine/arginine-rich splicing factor 5; HGS, hepatocyte growth factor-regulated tyrosine kinase substrate; TRIL, TLR4 interact with leucine-rich repeats.(DOC)  Click here for additional data file

Paper: PMC5595348
